Paper: PMC6089563
Gene lists read by software from the paper's tables and supplementary files (Rummagene). Names were converted to human gene symbols, whatever the organism studied; row order is not kept.

Column: oncotarget-09-31098.nxml--Gene
Genes (8): UBC, TRPC6, TRPC3, TRPC1, TRPC4, TRPC5, TRPC7, B2M
